Paper: PMC3172683
Gene lists read by software from the paper's tables and supplementary files (Rummagene). Names were converted to human gene symbols, whatever the organism studied; row order is not kept.

Column: v1.xml-Table_1-Gene_locus
Genes (30): ACE AIRE CAT CD4 CLEC11A COMT CTLA4 DDR1 EDN1 ESR1 FAS FBXO11 FOXD3 FOXP3 GSTM1 GSTT1 IL1RN KITLG MBL2 MYG1 NFE2L2 PTGS2 STAT4 TGFBR2 TNF TSLP TXNDC5 UVRAG VDR XBP1
